Source: Rummagene, which extracts columns of genes from supplementary tables. Genes are given as human symbols even where the study used another organism, and not in the table's order.

Genes (221): TIPE2, LOXL3, KBTBD6, PLAUR, SMS, PTPRC, C3AR1, REXO5, SREBF1, SSBP4, SORL1, TPM2, ARPC1B, MGLL, NELL2, DYNC1I2, SLA, CARD6, GGT1, PLS1, CARHSP1, LRG1, CBX8, ADGRV1, TELO2, CCDC14, TAGLN2, CARD16, ZNF101, CFAP418, PTK2, LRFN4, SCN2A, TRPS1, CHRM3, NIBAN2, SCD, DMC1, HSD3B7, CD109, DHCR24, GABRB2, SH3RF1, TMC8, TNFRSF1B, IL21R, ZNF200, IKZF2, STX2, PGAP1, BCL2A1, ASB13, INAVA, IFT38, HYCC1, HCK, FLNA, SPINK5, IRF8, RIPOR2, CCDC138, EYA4, ARPC5, DPF3, PACSIN2, CAPG, GCAT, SAMD9, PI15, RFTN1, PAQR4, CRYBG1, PRKCQ, ETS1, PYGL, PYCARD, RUNX2, PREX1, PBX1, NAGA, HLA-DPB1, SNCA, LGSN, LCP1, PDE3B, PTPN22, UTP3, ANXA4, PTPN13, KNOP1, STX10, NTNG2, C1orf74, LRRC45, CBX5, CSF1, ETV4, S100A11, MME, STAT6, IFI16, SLC16A3, ABCB1, H1-0, ATP1A1, CFHR3, CD28, ITPRIPL2, CNIH4, SPTLC2, IL24, DCK, ANKRD33B, ACTR2, DOCK11, KIF14, DNAH14, LEF1, TNFRSF10C, FSTL5, RP2, IGFBP7, DOK1, PIEZO2, SKAP2, RAC3, RMI2, C5orf34, NOS3, WDR72, SEPTIN11, HHAT, RECQL, ZBTB32, SCN3A, MCM6, SLC16A10, APAF1, SLCO1A2, HSD17B7, CHML, LILRA2, P3H1, AGPAT5, DPM3, PRKAR2B, CCP110, SYK, NES, NRGN, MID1IP1, TOX2, PROS1, GALE, CHRDL1, APBA2, BIVM, RBM15, MYLK, RAB29, SMIM30, MBP, CLEC2B, PHOSPHO2-KLHL23, FAHD1, ENTPD1, HBEGF, GRB14, IL32, CLCN5, CHD3, WDR90, LBR, ITGB1, CFI, STAT5B, MRE11, ARHGAP30, MRPL28, PKDCC, PGM2, NLRX1, ITGAX, RYR1, ACP3, CDCA7, OPN3, FCMR, STXBP3, ATP6AP2, C14orf119, CD58, SHROOM3, FDPS, RAP1A, CAMK4, CMTM3, PRMT6, SRPK2, DEK, BOLA1, SIKE1, TMEM186, LILRB4, SRD5A1, NDUFAB1, SEMA3A, HBB, ACAP1, TPST2, BRI3BP, APOBR, MKS1, THBS1, APOBEC3B, ZNF205, LAIR1, KLHL23, HPDL, CHTF18, KIF21B
Column: mmc6.xlsx-Ark1-Unnamed_1
Caption: at the same time upregulated in IL-32-expressing primary cells in the CoMMpasss IA13 dataset (**Table S5**)  Table S5. Differentially expressed genes between INA-6 IL-32 CRISPR/Cas9 KO vs WT clones and between IL-32 expressing patients vs IL-32 non-expressing patients. Related to Figure 7

Genes (219): PREX1, DYNC1I2, CAPG, HYCC1, TIPE2, LRG1, KIF21B, SNCA, CBX8, PKDCC, STXBP3, TOX2, RP2, PLAUR, SH3RF1, KIF14, NES, BOLA1, CRYBG1, ITGB1, WDR90, SPTLC2, ETS1, SLC16A10, TPST2, MRPL28, FLNA, CCDC14, ITPRIPL2, IKZF2, SORL1, BCL2A1, CMTM3, CD28, PI15, SEPTIN11, PIEZO2, CHTF18, HCK, ADGRV1, PRKAR2B, CD109, SIKE1, NIBAN2, MME, TRPS1, CHML, BRI3BP, MRE11, EYA4, ACP3, CFI, RIPOR2, PROS1, REXO5, GALE, PTPRC, SCN3A, PYGL, SLC16A3, OPN3, SPINK5, KNOP1, LEF1, RAP1A, CLCN5, PACSIN2, CFHR3, SRD5A1, S100A11, LOXL3, IFI16, CHRDL1, TNFRSF1B, RFTN1, P3H1, CNIH4, PTPN13, ABCB1, DNAH14, GGT1, ANXA4, CCDC138, TPM2, DPM3, FAHD1, C14orf119, RMI2, APBA2, CBX5, CARD16, STAT5B, ASB13, PAQR4, ZNF200, IL21R, AGPAT5, TNFRSF10C, APOBEC3B, CD58, NRGN, NLRX1, STAT6, PYCARD, PBX1, SREBF1, IL24, KBTBD6, WDR72, DMC1, PDE3B, MKS1, SCD, C3AR1, MGLL, ACAP1, SAMD9, PTPN22, RECQL, MBP, C5orf34, RBM15, DHCR24, SMS, PTK2, LGSN, LAIR1, DEK, NTNG2, DOK1, UTP3, H1-0, GABRB2, INAVA, BIVM, ACTR2, CSF1, TAGLN2, CHRM3, SYK, SLA, CFAP418, LRRC45, RAC3, ZNF205, ATP1A1, PGM2, TELO2, STX2, MCM6, IL32, LILRB4, SKAP2, STX10, FSTL5, SEMA3A, TMC8, NDUFAB1, GCAT, GRB14, ATP6AP2, SLCO1A2, HBB, SSBP4, LCP1, ANKRD33B, LBR, IFT38, CDCA7, SCN2A, CAMK4, FCMR, ZNF101, HSD17B7, MID1IP1, HLA-DPB1, HSD3B7, ARHGAP30, HHAT, CARHSP1, NAGA, PGAP1, CHD3, RAB29, NELL2, C1orf74, PRMT6, NOS3, PLS1, LILRA2, PRKCQ, IGFBP7, HBEGF, DPF3, FDPS, SMIM30, ARPC1B, APOBR, ARPC5, SRPK2, CCP110, THBS1, ITGAX, ETV4, SHROOM3, ZBTB32, HPDL, RYR1, IRF8, APAF1, MYLK, CARD6, DOCK11, DCK, ENTPD1, TMEM186, CLEC2B, RUNX2, LRFN4
Column: mmc6.xlsx-Ark1-Unnamed_2

Paper: PMC8717606
